Paper: PMC7566881 (part 1 of 2)
Source: Rummagene, which extracts columns of genes from supplementary tables. Genes are given as human symbols even where the study used another organism, and not in the table's order.

Column: NIHMS1587165-supplement-1587165_Sup_Tab_5.xlsx-All_samples-Unnamed_2
Caption: a strong enrichment of proteins localizing to the endoplasmic reticulum (ER) lumen (Fig. 5b, **Supplementary Table 5**)
Genes (2011): AAAS, AAGAB, AAK1, AASDHPPT, ABCA2, ABCA3, ABCB1, ABCC1, ABCC4, ABCD3, ABCF1, ABCF2, ABCF3, ABHD12, ABHD3, ABR, ACACA, ACACB, ACBD3, ACBD5, ACLY, ACO1, ACOT2, ACOT7, ACP2, ACSL3, ACTA2, ACTB, ACTMAP, ACTR10, ACVR1B, ADAM10, ADAM11, ADAM15, ADAM17, ADAM21, ADAM22, ADAM23, ADAM9, ADAMTS1, ADAMTS2, ADAR, ADCY9, ADGRG6, ADGRL2, ADGRV1, ADIPOR2, ADPGK, AFDN, AGFG1, AGPAT1, AGPAT3, AGRN, AGTPBP1, AHCTF1, AHCY, AHCYL1, AHCYL2, AHNAK, AHNAK2, AHSA1, AKAP1, AKAP11, AKAP12, ALB, ALDH18A1, ALDH3A2, ALG9, AMOT, ANAPC1, ANGEL1, ANKHD1-EIF4EBP3, ANKLE2, ANKRD13C, ANKRD17, ANKRD28, ANKRD46, ANKRD52, ANKS1A, ANKS6, ANO10, ANO6, ANO8, ANOS1, ANTXR1, ANXA1, ANXA2, AP3B1, AP3D1, AP3S1, AP4E1, APBB1, APBB2, APC, APLP2, APMAP, APOE, APOL2, APP, ARAF, ARB2A, ARCN1, ARF1, ARF4, ARF5, ARF6, ARFGAP1, ARFGAP2, ARFGAP3, ARFIP1, ARFIP2, ARHGAP1, ARHGAP21, ARHGAP35, ARL15, ARL2, ARL6IP5, ARPC5, ARSA, ARSB, ARSK, ASAH1, ASCC3, ASF1B, ASIC1, ASNS, ASPH, ASPM, ASPNAT, ASRGL1, ASTN1, ATAD1, ATAD2, ATAD3A, ATF6, ATF6B, ATG2A, ATG2B, ATL1, ATL2, ATP13A1, ATP13A3, ATP1A1, ATP1A3, ATP1B3, ATP2A2, ATP2B1, ATP2C1, ATP5F1A, ATP6AP1, ATP6AP2, ATP6V1A, ATP7A, ATP7B, ATP9A, ATRN, ATXN10, ATXN2L, AUP1, AURKB, B3GALT6, B3GAT3, B3GLCT, B4GALNT1, B4GALNT3, B4GALT1, B4GALT3, B4GALT4, B4GALT5, B4GALT7, B4GAT1, BACE2, BAG2, BASP1, BAX, BCAP29, BCAP31, BCAS3, BCHE, BCLAF1, BCR, BET1, BET1L, BICD1, BIRC6, BLTP1, BLTP2, BLTP3A, BLTP3B, BLVRA, BMP1, BMP3, BMP6, BMP7, BNIP1, BPNT1, BPNT2, BRAF, BRCA1, BRCA2, BRI3BP, BRIP1, BSDC1, BSG, BTN2A1, BTN3A1, BTN3A3, BUB1, BUB1B, BUB3, C19orf25, C1GALT1, C1GALT1C1, C1orf198, C2CD2L, C3orf52, C6orf47, C9orf72, CACHD1, CACNA2D1, CACNA2D2, CACNA2D3, CACYBP, CAD, CADM1, CADPS2, CALD1, CALR, CALU, CAMLG, CAMSAP1, CAND1, CANX, CAPN15, CAPZA1, CAPZA2, CAPZB, CAST, CAV1, CBX1, CC2D1A, CC2D1B, CCDC102A, CCDC134, CCDC136, CCDC138, CCDC47, CCN1, CCNB1, CCNB2, CCPG1, CCT2, CCT3, CCT4, CCT5, CCT6A, CCT8, CD109, CD2AP, CDC123, CDC16, CDC20, CDC25C, CDC37, CDC50A, CDCA2, CDCA3, CDH2, CDK1, CDK2, CDK5RAP3, CDKAL1, CDKN2A, CDON, CDV3, CELSR1, CEMIP2, CENPH, CEP152, CEP170, CEP350, CEP55, CEP85, CEP97, CEPT1, CERCAM, CERS1, CERS2, CES3, CFL1, CFL2, CGREF1, CHAF1A, CHCHD3, CHID1, CHML, CHMP2B, CHMP4B, CHMP7, CHORDC1, CHP1, CHPF, CHPF2, CHST10, CHST11, CHST12, CHST14, CHSY1, CHSY3, CIAPIN1, CIP2A, CISD1, CISD2, CKAP2, CKAP4, CKAP5, CLASP1, CLASP2, CLCC1, CLCN7, CLGN, CLINT1, CLMN, CLN5, CLPTM1, CLPTM1L, CLSTN1, CLU, CMTR1, CNDP2, CNN2, CNN3, CNNM2, CNNM3, CNOT1, CNOT8, CNPY2, CNPY3, CNPY4, CNST, CNTN1, CNTNAP1, CNTNAP3, CNTNAP3B, COA1, COASY, COCH, COG1, COG2, COG4, COL13A1, COL14A1, COL18A1, COL21A1, COL2A1, COL4A2, COL6A1, COLEC12, COLGALT1, COLGALT2, COMMD10, COPA, COPB1, COPB2, COPG2, COPZ1, CORO1C, CORO7, CORO7-PAM16, CPD, CPE, CPLX1, CPSF3, CPVL, CRCP, CREB3L2, CRELD1, CRISPLD1, CRKL, CRTAC1, CRTAP, CRYBG3, CSDE1, CSE1L, CSGALNACT2, CSK, CSRP2, CSTF2T, CTBP2, CTNNA1, CTPS1, CTSA, CTSC, CTSD, CTSV, CTTN, CUEDC2, CUL4B, CUX1, CXADR, CYB5A, CYB5D2, CYB5R3, CYFIP1, CYLD, CYP2S1, CYP4X1, CYP51A1, DBNL, DCBLD2, DCTN2, DCTN4, DDOST, DDRGK1, DDT, DDX17, DDX19B, DDX20, DDX21, DDX24, DDX39A, DDX39B, DDX3X, DDX42, DDX46, DDX5, DDX50, DENND4A, DENND4C, DENND6A, DENR, DEPDC7, DGCR2, DGKE, DHCR24, DHCR7, DHRS13, DHRS3, DHRS7, DHRS7B, DHX15, DHX29, DHX30, DHX36, DHX38, DHX9, DIAPH1, DIAPH3, DICER1, DIPK1A, DIPK1B, DIPK2A, DLD, DLGAP5, DMXL1, DNAAF5, DNAJB11, DNAJB12, DNAJB14, DNAJC1, DNAJC10, DNAJC12, DNAJC13, DNAJC14, DNAJC16, DNAJC18, DNAJC21, DNAJC3, DNAJC7, DNASE2, DNM1L, DOCK6, DOCK7, DPY19L3, DPY19L4, DPYSL2, DPYSL3, DSC2, DSC3, DSE, DSG1, DSG2, DSP, DST, DVL1, DVL2, DVL3, DYNC1H1, ECE1, ECEL1, EDA, EDC3, EDEM1, EDEM2, EDEM3, EDF1, EDRF1, EEF1A1, EEF1G, EEF2, EFCAB14, EFHD2, EFNB1, EFNB2, EGFL7, EGFLAM, EGFR, EGLN1, EHBP1, EHD1, EHD4, EI24, EIF2A, EIF2AK2, EIF2AK3, EIF3C, EIF3CL, EIF3D, EIF3F, EIF3G, EIF3J, EIF3M, EIF4A1, EIF4B, EIF4G1, EIF4G2, EIF4G3, EIF5, EIF5A, ELAVL1, ELOVL2, ELP1, ELP4, EMC1, EMC2, EMC7, EMC8, EMD, EMILIN2, EMILIN3, ENDOD1, ENO1, ENPP1, ENSA, ENTPD6, ENTPD7, EOGT, EPB41, EPB41L2, EPB41L3, EPCAM, EPDR1, EPHA2, EPHA3, EPHA6, EPHA7, EPHA8, EPHB4, EPRS1, EPS15, EPS15L1, ERAP1, ERAP2, ERBB2, ERBB4, ERC1, ERCC6L, ERGIC3, ERLEC1, ERLIN1, ERLIN2, ERMP1, ERN1, ERO1A, ERO1B, ERP29, ERP44, ERVMER34-1, ESYT1, ESYT2, ETF1, ETFB, EXD2, EXOC4, EXOC7, EXT1, EXT2, EXTL2, EXTL3, EZR, FADS2, FAF2, FAM114A1, FAM114A2, FAM117B, FAM169A, FAM177A1, FAM20C, FAM234A, FAM234B, FAM3A, FAM3C, FANCI, FARSB, FASN, FAT1, FBL, FBN2, FERMT2, FGFR1, FGFR3, FHL1, FHOD1, FICD, FIGNL1, FKBP10, FKBP11, FKBP14, FKBP7, FKBP8, FKBP9, FKRP, FLII, FLNA, FLNB, FLOT2, FLT1, FLVCR1, FMN2, FNBP1L, FNDC3A, FNDC3B, FOXRED2, FRAS1, FREM2, FSTL1, FSTL4, FUCA2, FURIN, FUS, FUT8, FXR1, FXR2, FZD6, G6PD, GAA, GAK, GALNS, GALNT1, GALNT11, GALNT12, GALNT13, GALNT14, GALNT16, GALNT2, GALNT3, GALNT6, GALNT7, GANAB, GAPDH, GAPVD1, GART, GAS6, GATD3, GBA1, GBA2, GBF1, GCC2, GCN1, GCNT1, GDF11, GGA1, GGA2, GGCX, GGH, GGT7, GHDC, GIGYF2, GJA1, GLA, GLB1, GLB1L, GLB1L2, GLCE, GLG1, GLO1, GLRB, GLT8D1, GLT8D2, GLUD1, GLUD2, GMPS, GNL3, GNPTAB, GNPTG, GNS, GOLGA2, GOLGA3, GOLGA4, GOLGA5, GOLGB1, GOLIM4, GOLM1, GOLM2, GOLPH3, GOPC, GORASP2, GOSR1, GOSR2, GPAA1, GPAT3, GPAT4, GPATCH1, GPATCH4, GPC2, GPC3, GPC4, GPC6, GPHRA, GPR108, GPRIN1, GPX3, GPX8, GRAMD1A, GRAMD1C, GRAMD2B, GRID1, GRIPAP1, GRK2, GSPT1, GSPT2, GSR, GTF2F2, GTF3C1, GTF3C5, GTPBP1, GTPBP4, GTSE1, GUCY1B1, GUSB, GXYLT1, GXYLT2, H1-10, H1-2, H1-3, H1-4, H2AC8, H2BC3, H2BC5, H3C7, H4C11, HACD3, HACL2, HAPLN3, HARS1, HAUS6, HBS1L, HCFC1, HDLBP, HELLS, HERPUD1, HEXA, HEXB, HLA-A, HLA-B, HLA-C, HLA-DMB, HLA-DQB1, HLA-DRB1, HLA-DRB3, HLA-E, HLA-F, HLCS, HM13, HMGCR, HMMR, HMOX2, HNRNPA0, HNRNPA1, HNRNPA2B1, HNRNPF, HNRNPH1, HNRNPK, HNRNPL, HNRNPM, HNRNPU, HNRNPUL1, HOOK1, HP1BP3, HS2ST1, HS3ST3A1, HS6ST2, HS6ST3, HSD17B10, HSD17B12, HSP90AA1, HSP90AB1, HSP90B1, HSPA13, HSPA1B, HSPA4, HSPA5, HSPA8, HSPD1, HSPH1, HTATIP2, HUWE1, HYOU1, IARS2, IDI1, IFI16, IFIT5, IFNGR1, IGBP1, IGF1R, IGF2BP1, IGF2BP3, IGF2R, IGFBP2, IGSF3, IK, IKBIP, IL17RA, ILKAP, INA, INCENP, INF2, INSR, INTS2, INVS, IP6K1, IPO5, IPO7, IPO8, IPO9, IQCB1, IRAK1, IRS4, IST1, ITGA2, ITGA4, ITGA6, ITGA7, ITGA8, ITGAV, ITGB1, ITGB5, ITM2C, ITPR1, ITPR2, ITPR3, ITPRID2, ITPRIP, JAG2, JAM3, JMY, JPH1, JPT1, JPT2, JUP, KANK1, KBTBD6, KCNH2, KCNQ5, KDM5C, KHSRP, KIAA0319L, KIAA0930, KIAA1191, KIAA2013, KIDINS220, KIF11, KIF13B, KIF14, KIF15, KIF16B, KIF1A, KIF1C, KIF22, KIF23, KIF5B, KIF5C, KLC1, KNOP1, KNTC1, KPNA3, KPNA6, KPNB1, KRT1, KRT10, KRT14, KRT17, KRT18, KRT19, KRT2, KRT5, KRT6A, KRT6B, KRT79, KRT8, KRT9, KTN1, L1CAM, LAMA3, LAMA4, LAMA5, LAMB1, LAMB2, LAMC1, LAMC2, LAMC3, LAMP1, LARGE1, LARGE2, LARP1, LARS1, LASP1, LATS1, LBR, LDAF1, LDHB, LEMD2, LEMD3, LEPR, LGALS3BP, LGI2, LGMN, LGR4, LGR5, LIFR, LIMD1, LMAN1, LMAN2, LMAN2L, LMF2, LMLN, LMNA, LMNB1, LMNB2, LNPEP, LNPK, LPCAT1, LPCAT2, LPGAT1, LPIN1, LPL, LPP, LRBA, LRCH4, LRIG1, LRIG2, LRIG3, LRP1, LRP11, LRP2, LRP5, LRP6, LRPAP1, LRRC3, LRRC40, LRRC59, LRRC8A, LRRC8C, LRRC8D, LRRC8E, LRRFIP1, LRSAM1, LSG1, LSM14B, LSR, LTAP1, LTBP1, LYPLA2, LYSMD3, LZIC, M6PR, MACF1, MACO1, MADD, MAGT1, MAN1A1, MAN1A2, MAN1B1, MAN1C1, MAN2A1, MAN2A2, MAN2B1, MANBA, MANEA, MANEAL, MANF, MAP1B, MAP3K21, MAP4, MAP7D3, MAPRE1, MAPT, MARCHF6, MARCKS, MARCKSL1, MARF1, MARS1, MARVELD2, MAT2A, MAVS, MB21D2, MBOAT2, MBOAT7, MBTPS1, MCAM, MCCC1, MCL1, MCM2, MCM5, MCM6, MCM7, MDN1, MED15, MED23, MEGF8, MELK, MELTF, MESD, MET, MFGE8, MGA, MGAT1, MGAT2, MGAT4A, MGAT5, MIA2, MIA3, MIB1, MICA, MICAL2, MICAL3, MINK1, MINPP1, MIS18A, MKI67, MKS1, MLEC, MLX, MMGT1, MMP15, MMS19, MOB3A, MOGS, MON2, MOSPD2, MOXD1, MPP1, MR1, MRC2, MRE11, MRPS31, MSH2, MSH6, MSTO1, MTARC1, MTDH, MTF1, MTFR1, MTHFD1, MTMR3, MTMR4, MTMR6, MTR, MTRR, MUL1, MVB12A, MXRA7, MYBBP1A, MYDGF, MYH9, MYL6, MYO19, MYO1D, MYO1E, MYO6, NAAA, NAALAD2, NACA, NAGA, NAGLU, NAMPT, NAP1L1, NAP1L4, NAPG, NBAS, NCAPG, NCAPH, NCEH1, NCK1, NCLN, NCOA7, NCR3LG1, NCSTN, NDC1, NDNF, NDRG1, NDRG3, NDST1, NDST2, NDUFAF2, NEBL, NECAP2, NECTIN2, NEK1, NEK9, NELL2, NEMP1, NENF, NEO1, NETO2, NEU1, NF2, NFE2L1, NFXL1, NGLY1, NHLRC3, NID1, NID2, NKRF, NLGN2, NME3, NMT1, NMU, NOMO2, NONO, NOP2, NOP56, NOPCHAP1, NOSIP, NOTCH2, NPC1, NPDC1, NPEPPS, NPM1, NPNT, NPPC, NPTX1, NRCAM, NRN1, NRP2, NRXN3, NSDHL, NSUN2, NUCB1, NUCB2, NUCLEOLIN, NUDC, NUDT5, NUDT9, NUMA1, NUP107, NUP133, NUP153, NUP155, NUP160, NUP205, NUP210, NUP214, NUP35, NUP42, NUP50, NUP93, NUP98, NUS1, NXPE3, NXPH4, OCIAD1, OCLN, OCRL, ODR4, OGFOD3, OGT, OPA1, ORC3, ORMDL2, OS9, OSBP, OSBPL11, OSBPL2, OSBPL3, OSBPL6, OSBPL8, OSBPL9, OXR1, OXSR1, P3H1, P3H2, P3H3, P3H4, P4HA1, P4HA2, P4HB, P4HTM, PABPC1, PABPC1L, PACC1, PAICS, PAK2, PAK4, PALD1, PAM, PARK7, PARP1, PARP16, PARP4, PATL1, PBXIP1, PC, PCBP1, PCBP2, PCCA, PCM1, PCMT1, PCNA, PCNP, PCNT, PCNX3, PCSK5, PCSK6, PCYOX1, PCYOX1L, PCYT1A, PDAP1, PDCD5, PDCD6IP, PDCL, PDCL3, PDE3B, PDF, PDGFC, PDIA3, PDIA4, PDIA5, PDIA6, PDLIM1, PDLIM3, PDLIM5, PDPN, PDXDC1, PDZD8, PEF1, PEG10, PEX1, PEX14, PEX19, PFAS, PFKL, PFKM, PFN2, PGAM5, PGAP1, PGAP6, PGRMC1, PGRMC2, PHB1, PHGDH, PHIP, PHKA1, PI4KA, PI4KB, PICALM, PIGB, PIGG, PIGK, PIGO, PIGS, PIGT, PIGU, PIGW, PIK3C2A, PIK3C3, PIKFYVE, PITPNM1, PJA2, PKM, PKMYT1, PKN1, PKN2, PKN3, PLA2G15, PLAA, PLAT, PLBD2, PLD3, PLD6, PLEKHA8, PLIN3, PLK1, PLOD1, PLOD2, PLOD3, PLPBP, PLXNA1, PLXNA2, PLXNA3, PLXNB1, PLXNB2, PMS1, PNPLA6, PNPLA8, POC1B-GALNT4, PODXL, POFUT1, POFUT2, POFUT3, POFUT4, POGLUT1, POGLUT2, POGLUT3, POLR2B, POLR3F, POM121, POM121C, POMGNT1, POMGNT2, POMT1, POMT2, PON2, POR, PPAN-P2RY11, PPIA, PPIB, PPIC, PPM1L, PPP1CC, PPP1R12A, PPP1R15B, PPP1R2, PPP2R1A, PPP2R2A, PPP2R5D, PPP3CA, PPT1, PPT2, PRAF2, PRCP, PRDX1, PRDX2, PRDX3, PRDX4, PRDX6, PREB, PRKCD, PRKCH, PRKCSH, PRKD3, PRKDC, PRMT3, PROCR, PROS1, PRPF3, PRPF8, PRPSAP2, PRR11, PRRC1, PRRC2A, PRRC2C, PRSS12, PRXL2A, PSAP, PSAT1, PSIP1, PSMA4, PSMC1, PSMC2, PSMC3, PSMC5, PSMD1, PSMD11, PSMD12, PSMD4, PTBP1, PTDSS1, PTGFRN, PTK7, PTPN1, PTPN11, PTPN14, PTPN2, PTPN9, PTPRF, PTPRG, PTPRK, PTPRS, PTPRU, PUS1, PXDN, PXN, PYCR3, PYM1, QPCTL, QSOX1, QSOX2, RAB10, RAB11B, RAB13, RAB18, RAB1A, RAB1B, RAB21, RAB23, RAB29, RAB33B, RAB3B, RAB3C, RAB3GAP1, RAB3GAP2, RAB6A, RAB7A, RABGAP1, RABGAP1L, RABL3, RABL6, RACK1, RAD51C, RAF1, RAI14, RAN, RANBP1, RANBP2, RANGAP1, RAPGEF6, RARS1, RASA1, RBM14, RBM23, RBM28, RCC2, RCN1, RCN2, RDH11, REEP1, REEP2, REEP4, REEP5, RER1, RETREG1, RETREG2, RETSAT, RFT1, RGPD6, RHBDD2, RHBDD3, RHEB, RHOT2, RIC1, RINT1, RIOK3, RMDN3, RNASET2, RNF121, RNF130, RNF149, RNF214, ROR2, RPAP2, RPAP3, RPL10, RPL11, RPL13, RPL13A, RPL14, RPL15, RPL17, RPL18, RPL18A, RPL19, RPL21, RPL23, RPL23A, RPL24, RPL27A, RPL28, RPL3, RPL30, RPL34, RPL35A, RPL4, RPL5, RPL6, RPL7A, RPL8, RPLP0, RPLP2, RPN1, RPN2, RPS11, RPS12, RPS14, RPS15A, RPS16, RPS2, RPS20, RPS23, RPS26, RPS27, RPS27A, RPS28, RPS3, RPS4X, RPS6, RPS6KA3, RPS7, RPS8, RPS9, RPTOR, RRBP1, RRM2, RSL1D1, RTN1, RTN3, RTN4, RUFY1, RUSF1, RUVBL1, RXYLT1, S100A9, SACK1B, SACK1G, SACM1L, SAR1A, SAR1B, SC5D, SCAMP1, SCAP, SCARB1, SCARB2, SCD, SCD5, SCFD1, SCFD2, SCPEP1, SCRIB, SCYL1, SCYL2, SCYL3, SDE2, SDF4, SEC11A, SEC13, SEC16A, SEC22B, SEC23IP, SEC24A, SEC24B, SEC24C, SEC24D, SEC31A, SEC61A1, SEC61B, SEC62, SEC63, SEL1L, SELENOF, SELENON, SELENOS, SELENOT, SEMA3A, SEMA3C, SEMA3D, SEMA4C, SEMA6A, SENP1, SENP2, SENP3, SERBP1, SERPINH1, SF3B1, SF3B3, SFPQ, SFRP1, SFXN1, SGCE, SGPL1, SGSH, SH2D4A, SH3GL1, SH3GLB1, SHB, SHTN1, SIAE, SIGMAR1, SIKE1, SIL1, SIPA1L3, SKA3, SKIC3, SLAIN1, SLAIN2, SLC12A2, SLC12A4, SLC12A6, SLC16A1, SLC1A3, SLC1A5, SLC25A1, SLC25A3, SLC25A4, SLC25A5, SLC25A6, SLC27A2, SLC27A3, SLC27A4, SLC30A5, SLC30A6, SLC30A7, SLC30A9, SLC33A1, SLC35B2, SLC35H1, SLC38A10, SLC38A2, SLC39A10, SLC3A2, SLC44A1, SLC44A5, SLC4A2, SLC4A7, SLC9A1, SLC9A7, SLC9D1, SLCO4A1, SLIT2, SLK, SLMAP, SMAD2, SMAP1, SMARCA5, SMC1A, SMC2, SMC4, SMCHD1, SMCR8, SMG9, SMOC1, SMPD2, SMPD4, SNAP23, SNAP29, SNAP47, SNCA, SND1, SNF8, SNRNP200, SNRPD2, SNRPN, SNX1, SNX13, SNX14, SNX19, SNX2, SNX5, SNX6, SNX7, SNX9, SOAT1, SOD1, SORBS1, SORL1, SORT1, SPAG5, SPAG9, SPART, SPAST, SPATA2, SPCS2, SPCS3, SPDL1, SPINT2, SPTAN1, SPTLC1, SQLE, SQSTM1, SRA1, SRC, SREBF1, SREBF2, SRGAP2, SRP14, SRP54, SRP68, SRP72, SRPRA, SRPRB, SSR1, SSR4, SSRP1, ST13, ST3GAL4, ST3GAL6, ST6GALNAC3, ST8SIA4, STAMBPL1, STARD3, STAT3, STAU1, STAU2, STBD1, STC2, STEAP3, STEEP1, STIM1, STIM2, STING1, STK26, STK3, STMN1, STOM, STRIP1, STRN, STT3A, STT3B, STUB1, STX10, STX17, STX18, STX5, STX6, STX7, STX8, STXBP3, STXBP4, STXBP5, SUCO, SUGT1, SULF1, SULF2, SUMF1, SUMF2, SUMO2, SUN1, SUN2, SUPT16H, SURF4, SUSD5, SV2A, SYAP1, SYNE1, SYNE2, SYNE3, SYNJ2, SYNRG, SYT11, SYTL4, TAB1, TACC1, TACC2, TAF1L, TAF7, TAGLN2, TAOK2, TAPBP, TAPT1, TARBP1, TARS1, TBC1D15, TBC1D23, TBC1D24, TBC1D5, TBCB, TBCE, TBL2, TBR1, TCP1, TCTN1, TCTN2, TCTN3, TDP2, TDRP, TECR, TELO2, TENM3, TES, TEX2, TEX264, TFRC, TGFB1, TGFB2, TGFBR1, TGFBR3, TGOLN2, TGS1, THADA, THEM6, TIMM44, TIMM50, TIMP3, TJP1, TK1, TKT, TLN1, TM9SF1, TM9SF2, TM9SF4, TMCC1, TMCC3, TMCO1, TMED10, TMED2, TMED3, TMED4, TMED5, TMED8, TMED9, TMEM106B, TMEM109, TMEM131, TMEM131L, TMEM132E, TMEM161A, TMEM165, TMEM201, TMEM209, TMEM214, TMEM259, TMEM260, TMEM263, TMEM33, TMEM38B, TMEM59, TMEM9, TMF1, TMOD3, TMPO, TMPPE, TMTC1, TMTC2, TMTC3, TMTC4, TMX1, TMX2, TMX3, TNFRSF10B, TNFRSF10D, TNPO1, TNPO2, TNRC6A, TNRC6B, TOP2A, TOP2B, TOR1A, TOR1AIP1, TOR1AIP2, TOR1B, TOR2A, TOR3A, TP53BP2, TPD52, TPST1, TPST2, TPX2, TRABD, TRAP1, TRIM13, TRIM25, TRIM26, TRIM28, TRIM4, TRIM59, TRIM9, TRIP11, TRIP12, TRIP13, TRIP6, TRPM4, TRPM7, TSC1, TSC2, TSTD2, TTC1, TTC13, TTC17, TTC28, TTC4, TTC9C, TTF2, TTK, TTLL4, TUBA1A, TUBA1B, TUBA1C, TUBB, TUBB1, TUBB2A, TUBB2B, TUBB4A, TUBB4B, TUBB6, TUFM, TUSC3, TWF1, TWF2, TWSG1, TXLNG, TXN, TXNDC11, TXNDC12, TXNDC16, TXNDC5, TYW1, UACA, UBAP1, UBAP2, UBAP2L, UBB, UBE2J1, UBE2J2, UBE2M, UBE2O, UBR4, UBXN4, UBXN8, UFL1, UGGT1, UGGT2, UGT8, UNC13B, UNC45A, UPF1, USE1, USO1, USP11, USP16, USP19, USP20, USP24, USP32, USP33, USP5, USP7, USP9X, UST, UXS1, VAMP7, VANGL1, VAPA, VAPB, VBP1, VCAN, VCP, VDAC2, VDAC3, VEZT, VIM, VKORC1L1, VLDLR, VMA12, VMA21, VMA22, VMP1, VPS13A, VPS13B, VPS13C, VPS13D, VPS37A, VRK2, WASHC2A, WASL, WDR18, WDR36, WDR41, WDR44, WDR70, WFS1, WIPI2, WLS, WNK1, WNT10B, WNT11, WNT5A, WNT5B, WSCD1, WWOX, XAB2, XIAP, XPOT, XRCC5, XRN1, XXYLT1, XYLT2, YAP1, YIF1B, YIPF3, YKT6, YTHDC2, YTHDF1, YTHDF2, YWHAQ, ZC3H15, ZC3HAV1, ZDBF2, ZDHHC13, ZDHHC17, ZFP36L2, ZFP91, ZFYVE1, ZFYVE16, ZFYVE27, ZMPSTE24, ZNF107, ZNF281, ZNF598, ZNF622, ZW10, ZWINT, ZYX

Column: NIHMS1587165-supplement-1587165_Sup_Tab_5.xlsx-C12orf49-N-PreyGene
Caption: a strong enrichment of proteins localizing to the endoplasmic reticulum (ER) lumen (Fig. 5b, **Supplementary Table 5**)
Genes (1212): AAAS, AAGAB, AAK1, AASDHPPT, ABCA3, ABCC1, ABCC4, ABCD3, ABCF1, ABCF2, ABCF3, ABHD12, ABR, ACACA, ACACB, ACBD3, ACBD5, ACLY, ACO1, ACOT2, ACOT7, ACSL3, ACTA2, ACTB, ACTR10, ADAM17, ADAM22, ADAR, ADCY9, ADIPOR2, AFDN, AGFG1, AGPAT1, AGPAT3, AGTPBP1, AHCTF1, AHCY, AHCYL1, AHCYL2, AHNAK, AHNAK2, AHSA1, AKAP11, AKAP12, ALDH18A1, ALDH3A2, ALG9, ANAPC1, ANGEL1, ANKHD1-EIF4EBP3, ANKLE2, ANKRD13C, ANKRD17, ANKRD28, ANKRD46, ANKS1A, ANKS6, ANO10, ANO6, ANO8, ANXA2, AP3B1, AP3D1, AP3S1, AP4E1, APBB1, APBB2, APC, APOL2, APP, ARAF, ARCN1, ARF1, ARF4, ARF6, ARFGAP1, ARFGAP2, ARFGAP3, ARFIP1, ARFIP2, ARHGAP1, ARHGAP21, ARHGAP35, ARL15, ARL2, ARL6IP5, ASCC3, ASPM, ASPNAT, ASRGL1, ATAD3A, ATF6, ATF6B, ATG2A, ATG2B, ATL1, ATL2, ATP13A1, ATP13A3, ATP1A1, ATP1A3, ATP2A2, ATP2B1, ATP5F1A, ATP6AP1, ATP6V1A, ATP7B, ATP9A, AUP1, AURKB, BAG2, BCAP29, BCAP31, BCAS3, BCLAF1, BCR, BET1, BET1L, BIRC6, BLTP1, BLTP2, BLTP3A, BLTP3B, BLVRA, BNIP1, BPNT1, BRAF, BRCA1, BRIP1, BSDC1, BTN3A1, BUB1, BUB1B, C19orf25, C1orf198, C2CD2L, C9orf72, CACYBP, CAD, CADPS2, CALD1, CAMLG, CAMSAP1, CAND1, CANX, CAPN15, CAPZA2, CAPZB, CAV1, CC2D1A, CC2D1B, CCDC102A, CCDC138, CCDC47, CCNB1, CCNB2, CCT2, CCT3, CCT5, CCT6A, CCT8, CD2AP, CDC123, CDC25C, CDC37, CDCA2, CDCA3, CDK1, CDK5RAP3, CDKAL1, CDV3, CEMIP2, CENPH, CEP152, CEP170, CEP350, CEP55, CERS2, CFL1, CHAF1A, CHCHD3, CHML, CHMP2B, CHMP4B, CHMP7, CHP1, CIAPIN1, CIP2A, CISD2, CKAP2, CKAP4, CKAP5, CLASP1, CLASP2, CLCC1, CLGN, CLINT1, CLMN, CLPTM1, CMTR1, CNDP2, CNN2, CNN3, CNNM3, CNOT1, CNOT8, COG1, COG2, COG4, COLEC12, COMMD10, COPA, COPB1, COPB2, COPG2, COPZ1, CORO1C, CORO7-PAM16, CPSF3, CRCP, CRKL, CRYBG3, CSDE1, CSE1L, CSK, CSRP2, CSTF2T, CTNNA1, CTPS1, CTTN, CUEDC2, CUX1, CXADR, CYB5A, CYFIP1, CYLD, CYP2S1, CYP4X1, CYP51A1, DBNL, DCTN4, DDRGK1, DDT, DDX17, DDX21, DDX39B, DDX3X, DDX42, DDX46, DDX5, DDX50, DENND4C, DENND6A, DEPDC7, DGCR2, DGKE, DHCR7, DHRS13, DHRS7, DHX30, DHX36, DHX38, DHX9, DIAPH1, DIAPH3, DICER1, DLD, DMXL1, DNAJB12, DNAJC1, DNAJC12, DNAJC13, DNAJC14, DNAJC16, DNAJC21, DNAJC7, DNM1L, DOCK6, DOCK7, DPYSL2, DPYSL3, DSC2, DSG2, DSP, DST, DVL1, DVL2, DVL3, DYNC1H1, ECE1, EDC3, EDF1, EDRF1, EEF1A1, EEF1G, EEF2, EFHD2, EGFR, EGLN1, EHBP1, EHD1, EHD4, EI24, EIF2A, EIF2AK2, EIF2AK3, EIF3C, EIF3CL, EIF3F, EIF3G, EIF4A1, EIF4B, EIF4G1, EIF4G2, EIF4G3, EIF5, EIF5A, ELAVL1, ELP1, ELP4, EMC2, EMC7, EMC8, EMD, ENO1, ENSA, EPB41, EPB41L2, EPB41L3, EPHA2, EPRS1, EPS15, EPS15L1, ERBB2, ERCC6L, ESYT1, ESYT2, ETF1, ETFB, EXOC4, EXOC7, EZR, FADS2, FAF2, FAM114A1, FAM114A2, FAM117B, FAM169A, FAM177A1, FANCI, FARSB, FASN, FAT1, FERMT2, FHL1, FHOD1, FIGNL1, FKBP8, FLII, FLNA, FLNB, FLOT2, FMN2, FNBP1L, FNDC3A, FNDC3B, FRAS1, FURIN, FXR1, FXR2, G6PD, GAK, GAPDH, GAPVD1, GART, GBA2, GBF1, GCC2, GCN1, GGA2, GGCX, GGT7, GIGYF2, GLO1, GMPS, GNL3, GOLGA2, GOLGA3, GOLGA4, GOLGA5, GOLGB1, GOPC, GORASP2, GOSR1, GPAT3, GPAT4, GPATCH1, GPATCH4, GPHRA, GRAMD1A, GRAMD1C, GRAMD2B, GRIPAP1, GRK2, GSPT1, GSPT2, GSR, GTF2F2, GTF3C1, GTF3C5, GTPBP1, GTPBP4, GTSE1, GUCY1B1, H1-2, H2AC8, H2BC3, H2BC5, H3C7, H4C11, HACD3, HARS1, HAUS6, HBS1L, HCFC1, HDLBP, HELLS, HERPUD1, HLA-A, HLA-C, HLA-E, HLCS, HM13, HMGCR, HMMR, HMOX2, HNRNPA1, HNRNPF, HNRNPH1, HNRNPK, HNRNPL, HNRNPM, HNRNPU, HOOK1, HP1BP3, HSD17B12, HSP90AA1, HSP90AB1, HSP90B1, HSPA1B, HSPA4, HSPA5, HSPA8, HSPD1, HSPH1, HUWE1, IARS2, IFIT5, IFNGR1, IGBP1, IGF2BP1, IGF2BP3, IGF2R, IK, IKBIP, INA, INF2, INVS, IP6K1, IPO5, IPO7, IPO8, IPO9, IRAK1, IRS4, IST1, ITGB1, ITPR1, ITPR2, ITPR3, ITPRID2, ITPRIP, JAM3, JMY, JPH1, JPT1, JPT2, JUP, KANK1, KBTBD6, KCNQ5, KHSRP, KIAA0319L, KIAA0930, KIAA1191, KIDINS220, KIF11, KIF13B, KIF15, KIF16B, KIF1C, KIF22, KIF23, KIF5B, KIF5C, KLC1, KNOP1, KNTC1, KPNA3, KPNA6, KPNB1, KRT1, KRT10, KRT14, KRT17, KRT18, KRT19, KRT2, KRT5, KRT6A, KRT6B, KRT79, KRT8, KRT9, KTN1, LARP1, LARS1, LATS1, LBR, LDAF1, LDHB, LEMD3, LGR4, LGR5, LIMD1, LMAN1, LMF2, LMNA, LMNB1, LMNB2, LNPEP, LNPK, LPCAT1, LPGAT1, LPIN1, LPP, LRBA, LRCH4, LRIG1, LRIG2, LRIG3, LRP2, LRP5, LRP6, LRRC59, LRRFIP1, LRSAM1, LSG1, LSM14B, LSR, LTAP1, LYPLA2, LZIC, MACF1, MACO1, MADD, MAP1B, MAP3K21, MAP4, MAP7D3, MAPRE1, MARCKS, MARCKSL1, MARF1, MARS1, MARVELD2, MAVS, MB21D2, MBOAT2, MBOAT7, MBTPS1, MCAM, MCCC1, MCL1, MCM5, MCM7, MDN1, MED15, MED23, MEGF8, MELK, MIA3, MIB1, MICAL2, MICAL3, MINK1, MIS18A, MKI67, MKS1, MMGT1, MMS19, MOB3A, MON2, MOSPD2, MPP1, MRE11, MRPS31, MSH6, MSTO1, MTARC1, MTDH, MTHFD1, MTMR3, MTMR4, MTR, MTRR, MVB12A, MXRA7, MYBBP1A, MYH9, MYL6, MYO1D, MYO1E, MYO6, NAP1L1, NAP1L4, NAPG, NBAS, NCAPG, NCK1, NCOA7, NDC1, NDRG1, NDRG3, NDUFAF2, NECAP2, NEK1, NEK9, NEMP1, NEO1, NETO2, NFXL1, NMT1, NONO, NOP2, NOPCHAP1, NOSIP, NOTCH2, NPC1, NPM1, NSDHL, NSUN2, NUCLEOLIN, NUDC, NUDT5, NUMA1, NUP107, NUP133, NUP153, NUP155, NUP160, NUP205, NUP210, NUP214, NUP35, NUP42, NUP50, NUP93, NUP98, NUS1, OCLN, OCRL, OSBP, OSBPL11, OSBPL2, OSBPL6, OSBPL8, OSBPL9, OXR1, PABPC1, PAICS, PAK2, PAK4, PALD1, PARK7, PARP1, PARP16, PARP4, PBXIP1, PC, PCBP1, PCBP2, PCCA, PCM1, PCMT1, PCNP, PCNT, PCNX3, PCYT1A, PDAP1, PDCD5, PDCL, PDE3B, PDIA3, PDIA6, PDLIM1, PDLIM5, PDXDC1, PDZD8, PEG10, PEX1, PEX14, PFAS, PFKL, PFKM, PFN2, PGAM5, PGRMC1, PGRMC2, PHGDH, PHKA1, PI4KB, PICALM, PIGO, PIGU, PIK3C2A, PIK3C3, PIKFYVE, PKM, PKMYT1, PKN1, PKN2, PKN3, PLAA, PLD3, PLEKHA8, PLK1, PLPBP, PLXNA1, PLXNB2, PMS1, PNPLA6, POLR3F, POM121, POM121C, POR, PPAN-P2RY11, PPIA, PPP1CC, PPP1R15B, PPP1R2, PPP2R2A, PPP2R5D, PPP3CA, PRDX1, PRDX2, PRDX6, PREB, PRKCD, PRKCH, PRKDC, PRMT3, PRPF8, PRR11, PRRC1, PRRC2A, PRRC2C, PSMA4, PSMC1, PSMC2, PSMC3, PSMC5, PSMD11, PSMD4, PTBP1, PTDSS1, PTPN1, PTPN14, PTPN2, PTPN9, PUS1, PYCR3, PYM1, RAB10, RAB11B, RAB13, RAB18, RAB1A, RAB21, RAB23, RAB29, RAB33B, RAB3B, RAB3C, RAB3GAP1, RAB3GAP2, RAB6A, RAB7A, RABGAP1, RABL3, RABL6, RACK1, RAF1, RAI14, RAN, RANBP1, RANBP2, RANGAP1, RAPGEF6, RARS1, RASA1, RBM28, RCC2, RDH11, REEP2, REEP4, REEP5, RER1, RETREG1, RETREG2, RETSAT, RFT1, RGPD6, RHBDD2, RHBDD3, RHEB, RIC1, RINT1, RMDN3, RNF121, RNF149, ROR2, RPAP2, RPAP3, RPL10, RPL11, RPL13, RPL13A, RPL14, RPL15, RPL17, RPL18, RPL18A, RPL19, RPL21, RPL23, RPL24, RPL27A, RPL28, RPL3, RPL30, RPL34, RPL4, RPL5, RPL6, RPL7A, RPL8, RPLP0, RPLP2, RPN1, RPS11, RPS14, RPS15A, RPS16, RPS2, RPS23, RPS26, RPS27, RPS28, RPS3, RPS4X, RPS6, RPS8, RPS9, RPTOR, RRBP1, RRM2, RSL1D1, RTN1, RTN3, RTN4, RUFY1, RUSF1, RUVBL1, S100A9, SACK1B, SACM1L, SAR1A, SAR1B, SC5D, SCAMP1, SCAP, SCD, SCD5, SCFD1, SCFD2, SCRIB, SCYL1, SEC13, SEC16A, SEC22B, SEC23IP, SEC24A, SEC24B, SEC24C, SEC24D, SEC31A, SEC61A1, SEC61B, SEC62, SEC63, SELENOS, SEMA4C, SEMA6A, SENP1, SENP2, SENP3, SERBP1, SF3B1, SF3B3, SGPL1, SH2D4A, SH3GL1, SH3GLB1, SHB, SHTN1, SKA3, SLAIN1, SLAIN2, SLC12A2, SLC12A4, SLC12A6, SLC16A1, SLC25A1, SLC25A3, SLC25A5, SLC25A6, SLC27A2, SLC27A3, SLC27A4, SLC30A6, SLC30A7, SLC30A9, SLC33A1, SLC35H1, SLC3A2, SLC4A2, SLC4A7, SLC9A1, SLCO4A1, SLK, SLMAP, SMAP1, SMARCA5, SMC1A, SMC4, SMCHD1, SMCR8, SMG9, SMPD2, SMPD4, SNAP23, SNAP29, SNAP47, SNCA, SND1, SNF8, SNRNP200, SNRPN, SNX1, SNX13, SNX14, SNX19, SNX2, SNX5, SNX6, SOAT1, SORBS1, SPAG5, SPAG9, SPART, SPATA2, SPCS2, SPDL1, SPTAN1, SPTLC1, SQSTM1, SRA1, SREBF1, SREBF2, SRP14, SRP54, SRP68, SRP72, SRPRA, SRPRB, SSR1, SSR4, SSRP1, STAMBPL1, STARD3, STAT3, STAU1, STAU2, STBD1, STEEP1, STIM1, STIM2, STING1, STK26, STK3, STMN1, STOM, STRIP1, STT3A, STT3B, STUB1, STX10, STX17, STX18, STX5, STX6, STX7, STX8, STXBP4, STXBP5, SUCO, SUGT1, SUMO2, SUN1, SUN2, SURF4, SYAP1, SYNE1, SYNE2, SYNE3, SYNJ2, SYNRG, SYTL4, TAB1, TACC1, TACC2, TAF7, TAGLN2, TAPT1, TARS1, TBC1D15, TBCB, TBL2, TCP1, TDP2, TDRP, TECR, TELO2, TENM3, TES, TEX2, TEX264, TGS1, THADA, THEM6, TIMM50, TJP1, TK1, TKT, TLN1, TMCC1, TMCO1, TMED8, TMEM109, TMEM131, TMEM131L, TMEM161A, TMEM201, TMEM209, TMEM214, TMEM263, TMEM33, TMEM38B, TMEM9, TMF1, TMOD3, TMPO, TMTC2, TMX1, TMX2, TNPO1, TNPO2, TNRC6A, TNRC6B, TOP2A, TOP2B, TOR1AIP1, TOR1AIP2, TP53BP2, TPX2, TRAP1, TRIM13, TRIM25, TRIM59, TRIM9, TRIP11, TRIP12, TRIP13, TRIP6, TRPM7, TSC1, TSTD2, TTC1, TTC28, TTC4, TTC9C, TTF2, TTK, TTLL4, TUBA1A, TUBA1B, TUBB, TUBB2B, TUBB4B, TUBB6, TUFM, TWF1, TWF2, TXLNG, TXN, TYW1, UACA, UBAP1, UBAP2, UBAP2L, UBB, UBE2J1, UBE2J2, UBE2M, UBE2O, UBXN4, UBXN8, UFL1, UGT8, UNC13B, UNC45A, UPF1, USE1, USO1, USP16, USP19, USP20, USP24, USP32, USP33, USP5, USP7, USP9X, VAMP7, VANGL1, VAPA, VAPB, VBP1, VCP, VDAC2, VEZT, VIM, VKORC1L1, VMA12, VMA21, VMA22, VPS13A, VPS13B, VPS13C, VPS13D, VRK2, WASHC2A, WASL, WDR18, WDR36, WDR41, WDR44, WDR70, WFS1, WIPI2, WLS, WNK1, WWOX, XAB2, XIAP, XRCC5, XRN1, YAP1, YIF1B, YIPF3, YKT6, YTHDC2, YTHDF1, YTHDF2, YWHAQ, ZC3H15, ZC3HAV1, ZDBF2, ZDHHC13, ZDHHC17, ZFP91, ZFYVE1, ZFYVE16, ZFYVE27, ZMPSTE24, ZNF281, ZNF598, ZNF622, ZW10, ZWINT, ZYX
